Paper: PMC12093302
Gene lists read by software from the paper's tables and supplementary files (Rummagene). Names were converted to human gene symbols, whatever the organism studied; row order is not kept.

Column: crc-24-0442_table_s3_suppst3.xlsx-Supplementary_Table_S3-Unnamed_1
Genes (7): BRCA1, RBL1, COL22A1, MYC, EGFR, DUSP19, MGA
